Gene lists read by software from the paper's tables and supplementary files (Rummagene). Names were converted to human gene symbols, whatever the organism studied; row order is not kept.

Genes (8): F9 F2 F7 F8 F10 F5 F3 ATP5PF
Column: 41598_2021_88124_MOESM1_ESM.docx-1-PCR_fragment
Caption: for ten overlapping PCR fragments based on the GenBank database indicated in Supplementary Table **1**  Supplementary information

Paper: PMC8060412
